Paper: PMC9031064
Gene lists read by software from the paper's tables and supplementary files (Rummagene). Names were converted to human gene symbols, whatever the organism studied; row order is not kept.

Column: cancers-14-02001.nxml--Gene_Name
Caption: mutations were predicted to be possibly or probably damaging. The results are presented in **Table 4**  Results of Polyphen-2 score and prediction for the mapped mutationsAMBPCDH1EFEMP1HSPG2ITIH4KLK3LMAN2PTGDSASAH1SOD3GSTP1SPP1ACP3AZGP1SLC9B1ZNF624VASNCD55
Genes (18): SOD3, SPP1, CD55, ASAH1, CDH1, HSPG2, AZGP1, ACP3, EFEMP1, ZNF624, VASN, GSTP1, PTGDS, SLC9B1, ITIH4, LMAN2, KLK3, AMBP
